Paper: PMC4465780
Source: Rummagene, which extracts columns of genes from supplementary tables. Genes are given as human symbols even where the study used another organism, and not in the table's order.

Column: v1.xml-Table_1-Gene
Genes (5): PKP2, DSG2, TTN, PLN, DSP
